Paper: PMC8006284 (part 1 of 2)
Source: Rummagene, which extracts columns of genes from supplementary tables. Genes are given as human symbols even where the study used another organism, and not in the table's order.

Column: Table_1.XLSX-S9-Unnamed_1
Caption: information of GC patients for YTHDF1 expression are summarized in Tables 1, 2 and **Supplementary Tables S1**  Click here for additional data file
Genes (2068): DCAF1, KRT34, GATA4, SDF2L1, POR, XPR1, CNPY2, CETN2, ZC3HAV1, TMPRSS2, DUSP11, FAM174A, MRPL53, ZNF254, CHCHD4, PGRMC1, SEMA3C, RBM5, COG3, HMGN1, SLC16A1, SURF4, RHOV, CARD16, MSMO1, IL20RA, GABBR1, SYNPO, SH3BGRL, TCOF1, WNT6, TUSC1, RPIA, XK, SHTN1, GDE1, BLTP3B, BMPR2, RNF24, IPPK, PTP4A1, FOXP4, CDH11, UBE2J1, CLIC3, GAREM1, SLC29A3, RBM27, FZD2, APLF, PPP3CA, GPSM3, ACSL1, DYNC1I2, CTSE, FHL2, RECQL4, VTCN1, HSBP1L1, COL4A5, ZNF697, ZNF576, ALPG, MRPS12, ALDH5A1, SPTY2D1, RAET1L, OAS2, NKAIN4, GRIN2D, ARHGAP30, ZNF449, DCAF16, MAL2, NME7, EHF, TUBA4A, GAN, PIF1, STARD3NL, MBNL3, B3GAT3, CDCP1, HIF1A, OSBPL7, RTP4, ZNF707, SMCO4, KCNN4, EXOSC3, ACAD9, BIRC2, NBPF20, TBC1D3H, AP2B1, EMP3, TMEM141, TMEM192, RANBP9, USP9X, TXNRD2, PRKRIP1, ADAM17, ARHGEF28, DHRS2, IMP4, ITGB5, CRELD2, FUT4, ANKIB1, FRAS1, ASRGL1, CAMSAP3, EARS2, ATP13A1, S100A4, CCHCR1, STUB1, INTS6, ZNF121, DENND1A, CDC42EP4, HECA, MLEC, SP100, TNNC1, RPL17-C18orf32, WDR62, USP54, FXR2, NTAN1, IGFBP6, MARCKSL1, MICAL3, SORL1, ST3GAL4, ANXA3, PREB, PNMA1, ASF1A, MLLT11, SULT1C4, DNAJB2, ISG20L2, SPINK5, RGS19, RPS6KA4, SCAF4, BOD1L1, DDB1, SEC16A, FBXO4, KATNAL1, SMAD6, ZSWIM5, MAP1B, C2CD4A, TMEM40, CST1, MICAL2, SLAMF7, MAP3K9, NAAA, SLC2A3, MYG1, UNG, B3GALT6, PGP, CAVIN2, KLF13, ASL, PDCD6, MICU3, CHCHD6, YTHDF1, SLC25A22, STN1, NAA38, FBXO11, C1orf56, MCFD2, BSPRY, PKIB, VAMP8, CD55, VPS8, SACK1H, PITPNA, CATSPER1, MICB, NUSAP1, KIAA2013, SERP1, RNF144B, UBE2H, MED12L, DAPP1, GADD45GIP1, CCNDBP1, NDE1, C14orf93, GLUL, JCAD, RHOD, ASPSCR1, NEK6, AMPD2, CSGALNACT2, ATXN3, TMEM127, VPS13B, LRRC41, MAB21L4, BCAS1, ALG5, CCN1, MSMB, NPAS2, TOR4A, MRPL11, SLC27A4, FOXK2, ZNF618, USP12, TRIM38, TMT1B, UGT1A4, ARRDC3, PDGFB, PIGO, EDEM1, TNPO2, AVEN, ZCRB1, VWA8, JADE3, ZNF777, CFTR, MIMS2, DUSP6, FANCF, SEPHS2, INCENP, FRA10AC1, SLC35F2, PLA2G2F, CHMP6, TYMS, MRM2, ELOVL6, SMIM24, RTKN, PRDM2, EMP1, CLCC1, MAP3K13, SLCO3A1, MANEAL, GABRA3, WDR19, GOLPH3L, PIGU, ZNF22, NFYA, RAB3IP, FAF2, SLC35A5, CRTC2, PHLDB1, IER5, GALNT5, HEG1, ACSM3, RBM15B, PFKFB3, PJA1, POLR3C, FOXP1, PTAR1, EDN2, BCLAF3, ATL3, VWA1, SYAP1, TIPRL, RNF14, H4C12, RTCA, APIP, OPTN, NTN4, DHX37, IL15, POLE3, TMEM156, PDLIM2, TMC8, MT-CO3, LSM4, COL27A1, RABL3, CPA2, ARID1A, C17orf67, KCTD15, GPRC5B, ANAPC15, ARV1, CFB, ZBED11, TNFRSF11A, TNRC18, AMMECR1, CABLES2, CAPN5, SQSTM1, SCEL, MEX3A, SUCO, METTL13, ALDH18A1, GORASP1, MXD4, SLC16A3, RAPGEF5, CABLES1, SNCG, TPGS1, NIPAL3, OTUB2, UBXN4, SLC44A3, TBCD, TNKS2, NUDT15, TPGS2, GSDMA, SUPT3H, MAN1A1, ANKRD27, SLC25A19, SCN9A, GNA12, RMND1, NF2, ARAP2, CNOT6, RGN, SGPL1, SCPEP1, SQOR, ERBIN, LGALS4, POP5, IER3, RASGRP3, PIWIL2, FOSL1, NRDC, TRIM69, ALG10, CMTM8, CD99L2, FBXO28, ASF1B, LIFR, ARL4D, C9orf40, SEC22A, NEDD1, CIAO2A, GJB5, ARF6, TGM1, TMEM217, RNF138, ENKD1, ALDH9A1, SYBU, PRDM1, DCAF12, H2AX, AAAS, RRN3, MPPE1, ANO6, MAGI1, RHPN2, ESAM, HNRNPAB, SPATA24, S100A16, LY6D, ULBP3, PCBP4, GRB14, TRAK2, MBD3, ATG4B, RASL11A, RAB3D, LGR5, CNTNAP2, ADAR, KPNA4, SART3, TAF1D, DNAJB4, HASPIN, BZW2, MPRIP, ERAP1, SPIN4, NCF2, CYLD, PRMT9, CAV1, PANK3, CRLF3, SPTLC2, CCNL1, TMEM87A, TOM1L1, EPHX2, PCMTD1, RNF224, PRAG1, ERG28, ITPA, CEBPA, RNF169, PPIL3, SOAT1, CNPPD1, MAOA, SIK3, LNPEP, ST7L, SF3B2, JAGN1, TOR3A, POLR2J3, HM13, TIGD5, ARHGAP12, C6orf120, KRT6A, ZNF841, ZNF264, KCNE3, PPP1CB, DRAP1, GATM, SHROOM3, NSMCE2, POM121C, LAMC2, FHDC1, HINT2, N4BP2, FPR3, KIF16B, LRIG1, LSM11, KLK7, FAM53B, SF1, PHKB, SENP7, YIPF5, S100A10, ANXA8, GDPD3, TPD52, SUGCT, SMURF1, GOLGB1, PARVB, SLC25A40, FUCA2, ARHGDIA, ZNF680, VDR, SYNE2, IKZF2, RPS19BP1, ZMAT2, TUBGCP3, USP46, CCND3, DRAM1, SLC19A1, TSGA10, ZC2HC1A, TMPRSS4, NCOA2, HTT, E2F7, DELE1, TPRG1, BTG1, BLMH, BRPF1, HEXIM1, CLRN3, MYO5B, MOB3C, DMXL1, CDR2L, PHLPP1, RNASE1, IKBKB, MAP4, PROX1, LCA5, ST3GAL2, LGMN, C1orf226, CYSRT1, PRKAR2A, KRT86, PLEKHA7, ARMC6, UPK3B, BCAR3, DMBT1, DEDD, NNMT, PXMP2, PSD3, ABCC4, RBSN, GYG1, PLEKHA3, IMPDH1, GSK3B, BLOC1S6, ABCA12, AURKAIP1, NDUFB9, HPGD, ACER2, ANTKMT, TLE1, KALRN, GPBP1, SFXN5, SHARPIN, TARS3, MCOLN2, TFAP2A, C6orf15, HGH1, MGST1, POLR2J2, EHD4, FRYL, GIT1, KAT8, GALC, MPIG6B, KAT7, RAP2B, CNTROB, TRIB2, PRMT2, REG1A, APOL6, TTLL12, PXN, TMEM245, GRHL1, TRABD2A, KRT20, SRXN1, TMPRSS13, FAM110C, HNRNPUL1, PEAK1, GALNT6, LRRC73, GPR143, FAM171A1, ARHGAP5, CLDN1, DPP9, DHX30, CIB2, VTN, GPR87, BNIP5, UBQLN1, RRAS2, PHF23, SRPX2, NSMCE3, LYZ, TOB1, CRCT1, GATA6, COL16A1, SMIM13, FKRP, TIPARP, TBC1D14, PTPN12, URB1, RAD54L, CCL4L2, ZC3H3, PAX9, KIF1B, SPOUT1, LSM14B, CBR4, TRAPPC2, ASCL5, PJA2, TRUB1, TNIK, KIF3C, ABLIM1, IRF2, ZNF629, GRHL2, PAFAH1B2, GRAMD2B, MLPH, PIP5K1C, POT1, IL23A, KRT16, EGLN1, LYPD6B, KRT7, PYCR3, MGAT3, DNTTIP1, YOD1, SPANXN3, CGRRF1, CTTNBP2NL, COMMD7, EXOSC4, IGSF9, ADGRF4, COLEC10, SREK1IP1, AQP11, ZFTRAF1, RMI2, AP1S2, GSE1, LRP11, RAPGEF2, FBXO32, RRBP1, KIF13A, STK35, UBLCP1, EFNA2, CST2, TFB1M, SLC30A6, UQCC4, ZDHHC24, SLC67A2, PHETA1, DNAAF9, GIGYF2, PARP3, B4GALT2, TNS1, CCL4L1, DARS2, UQCR10, IGF1, STYK1, SRGAP2, SEC23A, KLHL7, CCDC34, RARG, HNRNPUL2, PPP6R1, TBC1D4, TBC1D3G, YES1, ATP6V0A2, ACAP3, POLDIP2, CSNK1G2, TBC1D3F, LPP, GMPPB, ACBD6, CILK1, RAB12, HDAC9, ARL14, TRIM22, USH1C, SPRR2A, MOV10, FKBP14, NPPB, ZXDB, TMEM43, PHTF1, TMCO1, NBPF8, S1PR3, BMAL2, IGSF3, LDLRAD3, SPATA2L, AMIGO2, DLD, FOXJ2, CEP19, SNTB2, DSC2, FOXO1, LPIN2, NR3C1, ANXA4, ARHGAP29, TUBGCP2, GFOD1, PPP1R36, BAG3, CXCL8, IGF2BP3, FTL, AFG3L2, PMS2, ERMARD, ECE2, MERTK, RNPEP, GTF3C1, ALDH3A1, KRT13, S1PR2, ECM1, TBC1D32, SLC35B4, ZNF462, TPMT, TMEM248, PSTPIP2, TES, TNIP2, GPR180, DOLPP1, SPRR2B, SLURP2, UQCC3, TINAGL1, SPRR1B, DYRK2, MGST3, RBFOX2, RPL14, CREB3L1, GPC4, KIF20A, MALSU1, ZNF317, CACNB1, KRT23, LTBP3, HAPLN3, E2F1, RPP25, TENT4A, MZT1, SNX18, ST7, ATP10D, H1-2, COL4A6, KPNA2, UBTD1, SCO2, ZCCHC8, NIPAL2, WBP1L, RPL21, SERPINB2, FOXRED2, GOLGA6L9, TMEM45B, AFG2A, CD83, TNNT1, PRSS35, PTPRK, FOXJ3, BRD3, MED23, SLC7A11, GJB4, THOC5, ZNF574, HOXB9, EXOSC7, DHRS7B, PHF21A, SLC52A2, CYB561A3, SPRR1A, ACKR2, DNPH1, QRICH1, PPP2R1B, GOLGA8A, ANAPC1, RFK, RCOR1, USP32, ANXA1, CEMIP2, TBC1D9, GGH, TMEM144, CYB5D2, ASPH, EDC3, WDR81, KRT6B, EAF2, PHYH, CDKN2B, UBXN7, PCSK5, MFGE8, FUBP1, PLXNB3, PIGS, TJP2, RRP1B, DOCK9, VPS18, ID3, CCDC28B, SRPRA, PAM, CYP1A1, MOSPD1, BMP2, CDS1, SEC14L1, SEMA3F, RBP2, PRKAG2, CHURC1, RHOU, FLT3LG, SAMD9, HCFC1, FRS3, TRANK1, FOXO3, FUT3, DAAM1, BBS9, NDRG2, TSPAN13, KRIT1, KLF3, NOX1, CARS1, TBCC, SSTR1, TNFSF15, CDC40, CHPT1, VCF2, CCNT1, BACE1, TRMT11, E2F4, PEBP1, ATOSA, GNA15, ERRFI1, CCNF, NREP, BNIP1, ENDOD1, LTB4R, CCZ1B, TSPAN1, GABRB3, LAMB3, SLC9A2, SMARCA4, STOM, ABL2, GRK6, FGFR2, TEPSIN, PCDHB2, TMEM179B, BAHD1, ATAD2, WDR4, PIK3R3, TCTN3, DEPDC5, ARRB2, BCAP31, HEBP1, TSR3, NOS1AP, LIF, MTF1, GTF2IRD2, JAK2, SPANXD, HK2, VPS33A, SKP2, IARS2, EIF4EBP2, INPP5J, SLC31A2, CPPED1, ZNF316, ADAM10, AGTPBP1, DHRS7, KRT81, PRDM15, SLC22A23, EHMT1, EFL1, BIRC7, DCBLD1, ENOPH1, CRADD, ALG12, FBXW5, TASP1, OCIAD2, SPSB1, TTC9, MAST4, APOD, SEC14L2, ANKFN1, NDOR1, WWTR1, CCDC178, GBP1, RCC1, SOWAHC, PABPC1L, LIG1, ERMAP, CELSR1, ZBTB7C, CHERP, CCDC167, HIRA, IL17RD, SNIP1, ZNF655, PSMB9, PRKG2, CCDC88C, PDZD8, MARVELD1, MCRIP2, PPP3CC, DPP3, SMTN, DSP, ATL2, USP18, ADIPOR2, PAQR5, RABGAP1L, CENPV, CTBP1, DERL1, ADGRG1, NECTIN4, RAD52, SLC39A9, KLF10, NUP98, RASAL1, FNBP1, NEK1, IGF1R, RNF141, ISCU, PLAT, BEND7, SPRY2, DYNLT3, NCAPD3, FXYD5, TNRC6B, STEAP1, INTU, PROM2, RDM1, FADS3, HK1, ABHD16A, MAML1, HMGN2, RASA1, RGS10, EAF1, TM4SF5, JADE2, COG5, SMAP2, FARSA, ST6GALNAC1, SPANXB1, SH3RF2, HIPK1, RBM10, CCDC102A, PRDM11, RASGEF1B, SCAMP3, ELAVL1, NRARP, AARSD1, FMOD, RALBP1, ATP6V0B, SH3GLB2, KLF16, ZC3H18, LBHD1, SIRAL1, SLC38A2, SOWAHB, TMPRSS3, AGO2, PSCA, PMF1-BGLAP, FHIP1B, STAG2, EXOC6B, AK1, SIPA1L3, NCAPD2, CFAP410, BAMBI, CKAP5, TMEM123, ANKRD13C, MYO9A, CYP2R1, SLC9A8, CEP170, OSMR, KLHL5, PLEKHA5, DNAJC22, RIGI, IFNL2, CTPS2, ARB2A, ZNF81, TEDC2, OXSR1, SUN1, NR5A2, GDAP2, PLCB4, PLA2G2E, RAB27B, IGF2BP2, KDM6A, VPS26B, ATP5F1D, EDC4, TGFBR3, TMBIM6, SERPINE1, AGER, RAB2B, DYNLT1, PDP1, ZNF385A, ATOSB, NAMPT, ACOX1, ABCB8, RPS10-NUDT3, ABR, DENND10, NPEPPS, MEGF9, GPR155, CLK3, ZNF384, NAV3, REG4, DDI2, USP22, MYZAP, GLE1, PEX13, TUFM, CSMD3, TRIM23, MALL, PPFIBP2, SP140L, CCDC71L, MSN, AMDHD2, FAM107B, ARHGAP1, RCCD1, TRIM47, ME3, CDKN1C, CHD3, DOCK5, VEZF1, NOP9, PLAAT3, STMP1, SWT1, ANO1, ST6GALNAC3, ALPP, UST, FOXA3, FGD3, BST2, RHOQ, MUC13, HNF1B, PARD3, CYP2J2, PDRG1, CEACAM6, DIPK2A, ALDH4A1, GLI2, GPX2, SKI, TIMM50, NFIA, TBC1D31, CBFB, KLF5, MAP3K5, CDIN1, H3-3A, CDAN1, CEACAM1, ARK2N, OSTF1, ZBTB6, TRPV1, AKTIP, SNX16, URB2, CUEDC1, MARK3, B4GAT1, EPRS1, CPA4, METTL23, YRDC, KMT2B, SPRR2D, ARL4C, XRCC3, SYMPK, IHH, SNX29, IFRD2, KLK5, KIAA0232, RUNDC1, ITGB8, SAMD5, HPSE, IFI44L, PPM1H, ANKRD1, ZNF670, NXF1, L3HYPDH, TNFRSF19, ABCB10, ZNF160, PPIL2, SRCIN1, SLC12A7, APAF1, MYCBP2, TACSTD2, ATP6AP1, EXOSC6, PLCE1, SEMA4C, PIP5K1B, CLUH, CDYL, MBNL2, ZBED2, LTA4H, SLC25A25, FAM120A, ITPR2, TERF1, BPNT2, DUSP22, GNAI2, GALNT2, MTMR11, TMEM223, TOR1A, PALM3, ANK3, TLN2, POLD2, HNF4A, RCE1, RAB23, TSPO2, CRABP2, ARHGAP24, STRADB, LYPD6, MACF1, HLA-C, SGMS2, CLIP1, GAB2, HEPHL1, KRTAP2-3, DENND11, NID1, PSME1, LPCAT4, TRIM29, ABHD2, USP53, CHMP3, GJB2, PI3, CACUL1, TPP2, RGMB, RCL1, USP42, SNX14, DGUOK, FAXDC2, EMP2, LRIG3, NRF1, S100A13, CREB3L2, FXYD3, KCTD3, TBC1D3, ZNF70, TIMM13, AREL1, PDE7A, PDZK1IP1, NUP214, PABPC4, MMP1, PRSS12, ODAM, GINM1, UFM1, ERGIC1, IFT57, FUNDC2, PISD, ALAS1, MAP3K1, C5orf46, ZCCHC24, DNAJC3, SC5D, POLR1D, SLC40A1, PPP2R5A, SETD1A, ITPRID2, RGS14, PCSK6, B4GALT5, RAD9A, IBTK, KLK8, TMC5, HACE1, JARID2, CIAO1, SLC7A8, TTC38, TMEM106B, REXO2, UPK2, SPRR3, FBXW7, CTSS, USP6NL, HSPBAP1, ADGRE5, ELAPOR1, ZFAND1, CMKLR2, ETAA1, NECTIN1, DEDD2, SLCO2A1, TMEM138, ZFP41, BHLHE40, BCORL1, SYTL4, IL20RB, UGT8, CLSTN1, PLA2G4A, FRMD4B, SOS1, NCOA3, THUMPD2, KANK1, ANKLE2, GUCD1, TRIO, CHURC1-FNTB, RFLNA, INPP5B, BRCA1, ARHGDIB, DLG1, ADGRF1, SULT2B1, ARHGEF11, PTPRE, AURKB, ABCC5, MYO1D, PTDSS2, SCYL3, BCL2L15, UNC5CL, HIVEP2, ZDHHC16, BCL7A, RBM12, MLLT10, UNC93B1, MIGA1, ZNF764, AP1G1, NABP1, CTH, MYO5A, TBPL1, KRT14, PATZ1, FGB, CEMIP, REXO5, NEK7, LRRC14, KRT6C, PRPF19, ZNF426, ACYP1, SERF1A, CKAP2, ARSL, TTC13, HECTD3, ONECUT2, USP31, POM121, SMURF2, ADAMTS14, FGFR4, NT5DC3, SLC44A1, WDR25, PTCHD4, PDLIM7, ASAP2, SLC30A7, TINF2, FAM151A, TYRO3, CADM4, ACSF2, RPRD1A, DYNC1H1, CTSK, IL17RA, KCTD10, RBKS, ABCA1, IFNB1, ZNF703, PNISR, ALG13, MT-ND6, SIMC1, TFPT, MAP2K1, LARS2, TLE3, UBE2L6, ASAP1, CADPS2, CDC50B, TANC1, SYT13, CSTF2T, TIPE1, RPL5, ABHD14A-ACY1, EEF1AKMT1, TGFBR2, PDX1, GLMP, ERAP2, CBR1, NFXL1, IGFL1, SORT1, PXMP4, XXYLT1, KRT10, FLOT2, AKR1B10, ARL2, SMPDL3B, LPCAT3, GGPS1, FMNL2, RNF40, SLC12A2, RAP1A, STIM2, ZBTB32, EIF3E, CDC42, PTK6, DNAJC6, MED28, SLC75A1, COL17A1, NAGPA, FANCC, VGLL1, TP53BP1, DDRGK1, EDA2R, N4BP1, PFKFB4, OTULINL, KRT17, TAP2, CEP131, ALPK1, WWP2, ACTBL2, WIPI2, SART1, LCK, CCDC134, DHX8, XYLT2, APBB3, CDX2, ATF7IP2, CLIC5, DCUN1D3, GJB3, CSF1R, RPS13, MEX3D, POLR3E, MAP2, PC, TPRG1L, TTC39C, MSRB2, GBA1, ARHGEF39, KLF4, SMPD2, IL1RN, PRKAB2, ATP7A, ENO3, RBM22, NBEAL1, F5, SAMD4A, B4GALT1, FLNB, WBP1, HGSNAT, ZNF274, CYSTM1, MAPRE3, GK, SURF6, GALNT12, NLRC5, SLC5A6, TSC22D2, ANKRD10, KIF12, ARHGAP32, AQP3, ACOT11, SFN, DGKA, MECOM, PEF1, LRFN3, UBE2D1, EXPH5, ZNF34, TMEM168, COL13A1, TCN1, PSEN2, FOLR1, ACTL8, ABTB1, BMP1, DOT1L, PLCG2, XPO5, BLTP1, NUS1, FAM222B, PTPN11, FAM156B, MT2A, SPPL2A, EPCAM, GBA2, GOLIM4, ARL13B, ATG5, LSM7, ZDHHC3, NLRP1, ITGB1, LAP3, EPHB2, PARD6B, GLT8D1, SVBP, ZNF688, USP36, TNIP1, IRX5, VAMP3, HIC2, FAM241A, PPP2R5C, C1orf74, FOXD4, OSBPL9, ETS2, ELF5, NXPE3, VSTM5, RPN1, MGAT5, PTGS2, DENND5B, RNF11, FAM234B, TSEN2, SPG21, FAM156A, RIPOR1, TRIR, LGALS3, LIMK1, IGFL4, C18orf32, ARPC1A, PPP1R2, SPTLC3, CCNG1, PLEKHM2, STK39, TBL2, IGFL2, SAC3D1, JAG1, TTF2, SLC35C1, PNPLA4, NAGK, GRHL3, COL1A1, GDPD1, CALU, HSD17B11, CLCF1, DHX33, TCTN2, XYLT1, FMN1, GSTM3, MIA, VANGL2, TNK1, RTL6, ITPR3, CBX5, F3, GNPDA1, HSP90AB1, LYST, PLP1, EFCAB14, SELL, CLN3, PTPRH, METAP1D, REXO4, FCMR, GMIP, NEDD4, PIK3AP1, LHFPL2, PTGES2, DDAH1, IMMP2L, DIABLO, DNAJB6, ABLIM3, TELO2, EXOSC5, SLC25A12, PSG2, CCL4, STK17B, GPATCH1, ALPI, GIGYF1, RHOBTB1, AFG1L, EIF4A1, SF3B6, G3BP1, RAI14, CST7, SPPL2B, AUP1, HSDL2, OAZ1, BAG5, GALNT10, TOMM34, MRPL24, PIK3C2A, DNAJC19, KIFAP3, SMIM5, GPAA1, CLIP4, CASZ1, PAK1, PIKFYVE, FBRSL1, DIP2B, MB21D2, NR2C1, CASP4, PLK2, ZFPM1, KDM1B, ZNF710, TLR4, CEP57L1, ABRAXAS1, CNOT11, NUDCD2, RNF128, SH3BGRL2, DHX58, VCP, NUDT4B, EMC4, RALGPS1, ERF, NOCT, AIF1, DPH1, DUSP2, PLAAT2, LNX2, USP25, DUSP16, ACTR5, SDHD, DHRS4, RAB17, TGFA, EFHD2, TP53INP2, ACSL4, INPP4B, CLHC1, STRN, CPLANE2, STT3A, S100A3, ANKRD52, TRIML2, CCSER2, NOTCH3, ALDH1B1, NKAP, KPNA5, E2F2, C1orf122, RALGAPA2, MYCN, COX20, VDAC1, NGRN, PTTG1, IFI27, FSAF1, DAB2, PELO, ATP1B3, ALAD, RRM2B, UBALD1, DNAJC15, PYGO2, PRMT3, SIK2, LRRC1, SEC24A, YWHAH, E2F3, CA2, MANEA, CCDC50, HEBP2, KDM5A, NHLRC3, SFMBT1, RASGRP1, FURIN, SLC10A7, SLAMF9, HEPH, ZFYVE19, SDCBP2, SUPV3L1, BIK, CST6, PRF1, CDC42BPA, C5orf24, ARHGAP18, DCP1A, SLC25A38, PELI1, GSDMB, AHNAK2, ODF2, UAP1L1, GCC2, UQCRFS1, OTULIN, SPINDOC, IDI1, INTS2, ZNF134, SP6, BABAM2, SLC46A1, ZMYND8, SLC25A15, LRRC26, ATP2A2, MMACHC, ZNF284, AGR2, SLPI, CDSN, ITSN2, PTPRJ, NLE1, KCTD5, SLC9A7, SLCO1B3, ZCCHC3, PADI1, P4HA1, NDUFV2, MRPS26, TSEN15, PLBD1, SLCO2B1, GNE, EPN3, ARL6IP6, SHROOM1, SPRR2F, SIGIRR, TM9SF2, MGAT2, ACP2, KDM4A, NPIPB5, CDA, RGS5, TANC2, MITF, KBTBD6, ITPK1, ATP1B1, FLRT3, BAIAP2, DUSP10, PLXNA2, CYTH3, CDC42EP5, ELOVL7, ZNF211, MROH1, UPP1, UBQLN2, RAB8B, ZNRF2, DHRSX, INPP5A, HFE, FNBP1L, IQGAP2, FASTKD4, ATP11C, TRIM28, ALG3, PLCXD2, CSKMT, KDM2B, BRF2, ZNF76, FKBP10, CAMKK1, KLK6, PAQR7, MYO1A, ITGB6, ACTR6, LY6G6C, CRYAB, PMM2, XPNPEP1, MRTFA, VSIG10, EXTL3, PIN1, PODXL, CORO7, PSG11, DUSP14, NAPA, GALM, GATD3, NDUFS3, ANXA9, TBC1D19, PEDS1, UPF1, PLPP2, CRIM1, TBC1D2, EPB41L2, SRC, ZNF362, PELI2, UBASH3B, HDGF, DTNB, CMC1, RAVER2, ISG20, MBIP, S100A2, KHK, TDP2, TENT5B, RBL2, SPATA17, IL33, EXOSC10, NRG1, SETD2, HOOK3, AHR, GDA, KIFC3, ULBP2, C8orf58, LIN7C, SYTL5, ALS2, PCGF1, PSG5, ENPP4, SRI, ACAT2, IL18, CBLN3, BLNK, GPRIN1, IFFO2, E2F5, NR2C2AP, RNF113A, ETS1, ZNF600, ECE1, HPRT1, EGLN3, BRME1, GID8, OSR2, KRCC1, HSPB8, HMBOX1, RBM42, IL15RA, UBE2K, ADAT3, SULT2A1, JRK, KRTAP3-1, LYRM4, CDK7, RAB1A, STAT3, IL13RA1, PGAP4, CST5, SLC25A36, TP53I11, TP53INP1, RAB2A, HABP4, XRN1, SPR, SERINC1, SMAD3, ERBB3, GIPC1, TMEM209, SLC2A8, PHRF1, TVP23C-CDRT4, ZNRF3, SSX2IP, GLRX, NCEH1, NEDD4L, TMEM170A, TMEM175, FPR1, PHAF1, ZCWPW1, PLPP3, ITGA7, TMTC4, UBE3C, TMED5, TBKBP1, PPT2, NOL3, PMS1, PHC2, SRBD1, DMKN, AEBP2, CCNG2, CLDN2, JAZF1, NLK, SH3BP2, NOL4L, PRRG4, IQANK1, LACC1, TUBA1A, ST13, MTMR12, ATXN1L, MX2, SIAH2, KRTAP2-4, SPINK4, CLDN9, IRF8, SNX4, SSH2, COMMD4, MBTPS2, NEDD9, MEPCE, FKBP4, IL24, H2AC16, DTX3, CDH17, ACSL5, ACO2, RETSAT, GSR, CKLF, CD47, CCDC85C, KRT80, SLC25A33, OSBPL3, NRP1, MYBBP1A, MAML2, BRD3OS, FHOD1, ZNF524, SLC45A4, TAF13, SLC44A2, CAD, SCNN1A, ZBTB21, STXBP6, KLHL30, TEN1, MTOR, BCL11B, PARP14, CDR2, FBXW2, RSAD2, ACSL3
